Paper: PMC10318512
Source: Rummagene, which extracts columns of genes from supplementary tables. Genes are given as human symbols even where the study used another organism, and not in the table's order.

Column: mmc1.pdf-2-KINASE
Caption: Supplemental data
Genes (10): CHEK1, AKT2, EGFR, TYK2, PLK4, PIM1, WEE1, CDK16, EEF2K, TTK
